Gene lists read by software from the paper's tables and supplementary files (Rummagene). Names were converted to human gene symbols, whatever the organism studied; row order is not kept.

Genes (11): MAB21L3, ACKR2, UBA7, DIO3, MT-ND5, CENPX, MT-ND3, MT-ND2, MT-ND4, MT-ND1, DIO2
Column: sxad021_suppl_supplementary_material.pdf-0-Unnamed_0
Caption: Committee of the Expert Responsibility area of TAUH (R15161). Donor characteristics are shown in **Supplementary Table S1**  Click here for additional data file

Genes (13): CD14, CD19, CD36, CD34, C11orf65, MCAM, ANPEP, ICAM1, PECAM1, NT5E, ITGB1, CD44, THY1
Column: sxad021_suppl_supplementary_material.pdf-3-positive
Caption: Committee of the Expert Responsibility area of TAUH (R15161). Donor characteristics are shown in **Supplementary Table S1**  Click here for additional data file

Genes (12): CD14, THY1, PECAM1, CD19, ICAM1, CD36, CD34, MCAM, NT5E, CD44, ANPEP, ITGB1
Column: sxad021_suppl_supplementary_material.pdf-4-Unnamed_0
Caption: Committee of the Expert Responsibility area of TAUH (R15161). Donor characteristics are shown in **Supplementary Table S1**  Click here for additional data file

Paper: PMC10183970
